Paper: PMC11811947
Gene lists read by software from the paper's tables and supplementary files (Rummagene). Names were converted to human gene symbols, whatever the organism studied; row order is not kept.

Column: sj-pdf-1-vdi-10.1177_10406387251315677.pdf-0-Target
Genes (14): B2M, BSG, GAPDH, HIF1A, HPRT1, MT-CO2, PTGER1, PTGER3, PTGER4, PTGES2, PTGES3, RPS18, TUBB, VEGFA

Column: sj-pdf-1-vdi-10.1177_10406387251315677.pdf-1-Target
Genes (5): EPAS1, HIF1A, HIF3A, VEGFA, VEGFB
